Paper: PMC7807065
Gene lists read by software from the paper's tables and supplementary files (Rummagene). Names were converted to human gene symbols, whatever the organism studied; row order is not kept.

Column: 41598_2021_Article_80994.nxml--Gene
Caption: To amplify cDNA fragments, primer pairs (Table **2**)  Sequences of the primers used for quantitative real-time PCR analysisRPL4AQP3AQP4IL-4IL-10HSP70MMP3NHE3b0, +ATPepT-1SGLT-1KCNJ13SLC1A1Claudin-1ZO-1OccludiniFABP
Genes (12): AQP3, AQP4, HSPA1A, IL10, IL4, KCNJ13, MMP3, RPL4, SLC1A1, SLC5A1, SLC9A3, TJP1
